Paper: PMC6890474
Gene lists read by software from the paper's tables and supplementary files (Rummagene). Names were converted to human gene symbols, whatever the organism studied; row order is not kept.

Column: mmc1.xlsx-Significant_proteins-Ingenuity_Gene_Symbol
Caption: Data S1. LAMP1 Apex, related to Figure 2 and STAR Methods
Genes (104): CIRBP ARL8B SRSF3 ANXA11 STX12 SYNGR3 RRS1 RPL35 RAB2A RPS27A NCSTN RPL13 RTN4 EBNA1BP2 FBLL1 RPS26 RPS7 U2AF2 H1-10 FUS ARHGEF2 SLC36A1 RPL23A ASNS RPL29 HMGN4 RPL26L1 HMGA2 RPL4 SNX12 RAB13 WARS1 CRABP2 PCCA RPL27A RRP12 HP1BP3 VTI1B HNRNPA3 H1-0 SNIP1 AURKAIP1 BRIX1 ARL8A TMEM106B RPL24 FLOT1 H3-7 KIF1A SV2A RUNDC3A RAB7A TOLLIP VPS29 SRP72 STX7 SYT1 NAPG HMGA1 ASS1 C19orf53 IGF2BP2 ABCB6 EML2 SURF6 ANXA7 CSNK1A1 NOP53 KRT18 PIP4P2 LAMTOR1 FTSJ3 PSIP1 CHTOP RRP1B RPL32 SRSF7 ATP8A1 EEF1A2 MCCC1 RSL1D1 LAMP1 H1-6 MECP2 PIP4P1 RPL31 MGST3 SNX3 ATP6V0A1 AARS1 CLCN5 RPL26 PSEN1 RBMX RPL27 PUM3 RBM14 MAP2 ZNF512 RPL14 RRAGC H1-1 SFPQ SLTM

Column: mmc1.xlsx-Enriched_pathway-Overlapping_Genes
Caption: Data S1. LAMP1 Apex, related to Figure 2 and STAR Methods
Genes (22): ASNS PCCA RPS27A RTN4 MCCC1 HMGA1 ATP6V0A1 LAMP1 AARS1 CRABP2 PSEN1 RAB7A HP1BP3 TOLLIP KRT18 ASS1 FLOT1 MECP2 U2AF2 MGST3 ARHGEF2 CSNK1A1
